Source: Rummagene, which extracts columns of genes from supplementary tables. Genes are given as human symbols even where the study used another organism, and not in the table's order.

Genes (6): BTLA, TSPAN11, GATAD2B, ABI2, SPRED3, SPA17
Column: 41598_2021_Article_82735.nxml--Abbreviation
Caption: the seed region that complementarily binds to the 3′UTR of the target gene (Table **1**)  Target gene candidate list of hsa-miRNA-625-5p. GATAD2B gene in bold was selected as hsa-miRNA-625-5p target geneTSPAN11GATAD2BSPRED3ABI2SPA17BTLA

Paper: PMC7862687
